Gene lists read by software from the paper's tables and supplementary files (Rummagene). Names were converted to human gene symbols, whatever the organism studied; row order is not kept.

Genes (7): CXCL10 CCL20 S100A12 CXCL13 GAPDH CXCL8 GZMB
Column: 41065_2022_233_MOESM2_ESM.docx-0-Gene
Caption: Cultured HaCaT cells were treated with **1**  Additional file 2: Table 1. The primer sequences of 13 key DEARGs

Genes (13): S100A12 FOSL1 HYAL4 CCL20 RHCG ATP12A CXCL13 IL19 TCN1 CXCL8 GZMB CXCL1 SERPINB4
Column: 41065_2022_Article_233.nxml--Gene_Symbol
Caption: The Venn diagram in Fig. 6a showed that GSE133**5**  The information of 13 DEARGsCXCL8CCL20CXCL1CXCL13S100A12GZMBIL19ATP12AFOSL1HYAL4RHCGSERPINB4TCN1

Paper: PMC9213172
